Paper: PMC10034127 (part 4 of 19)
Gene lists read by software from the paper's tables and supplementary files (Rummagene). Names were converted to human gene symbols, whatever the organism studied; row order is not kept.

Column: mmc18.xlsx-Sheet1-Unnamed_1; mmc28.xlsx-Sheet1-Unnamed_1
Caption: predicted targets of miR-542-3p, and (3) progesterone regulated miRbase targets of miR-542-3p (Figure 13, **Table S17**)  Table S17. List of proteins significantly altered in abundance in response to miR-542-3p mimic and/or inhibitor, miRDB Predicted targets and P4 regulated genes which are predicted targets of miR-542-3p by TargetScan (p<0.05), n = 3, related to Figure 13
Genes (2076): AAGAB, AAMP, AARS2, AARSD1, AASDHPPT, AASS, AATF, ABCB11, ABCC1, ABCC4, ABCF1, ABHD14B, ABHD16A, ABHD17A, ABHD5, ABR, ABRAXAS2, ACACA, ACAT2, ACBD5, ACIN1, ACLY, ACOT4, ACOX1, ACSL1, ACSL3, ACTN1, ACTN4, ACTR2, ACTR3B, ACTR5, ADA, ADAM9, ADAP2, ADD1, ADD3, ADGRG1, ADIPOR1, ADO, ADPGK, ADSL, ADSS2, AFAP1L2, AFF1, AGO1, AGO2, AGPAT1, AGPAT2, AGPAT5, AGRN, AHCTF1, AHNAK, AHSA1, AIFM2, AIP, AIRIM, AK2, AK3, AK6, AKAP1, AKAP12, AKAP17A, AKAP8, AKAP9, AKR1A1, AKT1, ALDH18A1, ALDH1L2, ALDH3A2, ALDOA, ALKBH1, ALKBH5, ALKBH7, ALKBH8, AMER1, AMPD2, ANAPC4, ANK3, ANKHD1-EIF4EBP3, ANKRD22, ANKRD27, ANKRD49, ANKRD54, ANLN, ANP32B, ANXA11, ANXA2, AP1M1, AP1M2, AP3B1, AP3D1, AP3S1, AP4S1, AP5B1, AP5S1, AP5Z1, APAF1, APEH, APEX2, APLP2, APOB, APOBEC3B, APOOL, APPL1, AQR, ARAP1, ARF6, ARFGEF1, ARGLU1, ARHGAP1, ARHGAP17, ARHGAP18, ARHGAP19, ARHGAP29, ARHGAP5, ARHGEF16, ARHGEF2, ARID1B, ARID2, ARID3A, ARIH2, ARL1, ARL15, ARL2BP, ARL3, ARL6IP4, ARMC6, ARMC9, ARPC1A, ARPIN-AP3S2, ARPP19, AS3MT, ASAP2, ASCC3, ASF1A, ASH2L, ASNS, ASPM, ASXL1, ATAD1, ATF7, ATG16L1, ATG3, ATG4B, ATG7, ATIC, ATL2, ATOX1, ATP5MG, ATP6V0D1, ATP6V1B2, ATP6V1C1, ATP6V1E1, ATP6V1F, ATP6V1H, ATP7B, ATP8B1, ATRN, ATRX, ATXN10, ATXN7L3B, AVEN, AVL9, B3GNT2, BAG1, BAG4, BAG6, BAIAP2L1, BANF1, BCAP31, BCKDK, BCL2L1, BCL2L12, BCL2L13, BCL7B, BCLAF1, BDH1, BICD1, BIN3, BIRC5, BLM, BLOC1S2, BLTP2, BLVRA, BLVRB, BMPR1A, BMS1, BNIP1, BOP1, BPIFB1, BRAT1, BRD10, BRD3, BRD7, BRD8, BRF1, BSDC1, BTBD1, BTBD2, BTF3L4, BUB1B, BUB3, BYSL, C11orf68, C17orf75, C1orf52, C2CD2, C2CD5, C2orf15, C3orf38, C4orf33, C5orf22, C6orf120, C6orf132, C9orf78, CA13, CA2, CAB39, CABLES2, CACUL1, CAD, CALD1, CAMK1, CAMK2D, CAMKK1, CAMLG, CAP2, CAPN6, CAPNS1, CAPRIN1, CAPS, CARD19, CARM1, CASD1, CASKIN2, CASP2, CASP6, CASP8, CAV1, CAVIN1, CBR3, CBX4, CBX5, CBX8, CC2D1A, CCAR2, CCDC12, CCDC134, CCDC137, CCDC174, CCDC43, CCDC47, CCDC51, CCDC88A, CCDC91, CCNA2, CCNB2, CCNDBP1, CCNL2, CCNT1, CCT3, CCT4, CCT5, CCT6A, CD109, CD44, CD46, CD47, CD9, CDC123, CDC34, CDC42, CDC42BPA, CDC45, CDC5L, CDCA3, CDCA8, CDIN1, CDIPT, CDK1, CDK11B, CDK12, CDK16, CDK4, CDK5, CDK5RAP3, CDK9, CEBPB, CEBPZ, CELF1, CENPH, CENPU, CEP131, CEP55, CEP57, CEP78, CEP85, CERCAM, CERK, CERS1, CETN3, CFAP20, CGN, CHAF1B, CHCHD2, CHCHD4, CHEK1, CHEK2, CHERP, CHM, CHMP1A, CHMP1B, CHMP2A, CHMP2B, CHMP3, CHMP4C, CHMP5, CHMP7, CHORDC1, CHPF2, CHRAC1, CHST14, CHTOP, CHUK, CIAO2B, CINP, CIP2A, CISD1, CISD2, CKAP4, CKB, CKS1B, CLCN5, CLDN1, CLIC1, CLIC6, CLNS1A, CLPB, CLPTM1L, CLPX, CLSPN, CLTC, CLUH, CMPK1, CNBP, CNDP2, CNEP1R1, CNIH4, CNKSR1, CNN3, CNOT1, CNOT10, CNOT6, CNTN1, COA7, COASY, COBLL1, COG3, COG4, COG8, COL1A1, COL4A1, COL4A3, COL6A1, COL6A2, COL9A2, COMMD8, COMMD9, COMT, COPB2, COPG2, COPS3, COPS4, COPS5, COPS6, COPS7A, COQ6, COQ9, CORO1B, CORO1C, CPE, CPSF1, CPSF2, CPSF3, CPSF6, CPSF7, CPTP, CRABP2, CRADD, CRELD1, CRYBG1, CRYZ, CSE1L, CSK, CSNK1G1, CSNK1G3, CSNK2A1, CSRP1, CSTF3, CTCF, CTDSPL2, CTF1, CTNNA1, CTNNAL1, CTNNBL1, CTSB, CTSH, CTSZ, CTU2, CUEDC2, CUL1, CUL3, CUL4A, CWC22, CWC27, CXorf38, CYB5R1, CYGB, CYP2U1, DAB2IP, DAG1, DBT, DCAF1, DCAF11, DCAF7, DCAKD, DCBLD1, DCDC2, DCP1A, DCPH1, DCTN1, DCTN2, DCUN1D1, DDA1, DDB1, DDR1, DDT, DDX19A, DDX23, DDX39B, DDX4, DDX42, DDX43, DDX46, DDX47, DEF6, DEK, DENND4C, DERL1, DESI1, DESI2, DGAT1, DGCR8, DGKE, DHCR24, DHRS13, DHRS2, DHRS7, DHX38, DHX8, DIAPH2, DIAPH3, DIP2B, DIS3, DIS3L, DIS3L2, DLG1, DLG5, DMTN, DMXL1, DNA2, DNAAF5, DNAJA1, DNAJA2, DNAJA3, DNAJA4, DNAJB1, DNAJC30, DNAJC5, DNAJC7, DNAL1, DNALI1, DNM2, DNPEP, DOCK7, DOCK9, DOHH, DOK7, DOLPP1, DPH5, DPY19L1, DPYSL4, DSCC1, DSG1, DSG2, DSTN, DTWD1, DTWD2, DTYMK, DUS2, DUSP3, DUT, DVL3, DYNLL1, DYNLL2, DYNLRB1, DYNLT3, E2F4, EAF1, EARS2, ECD, ECH1, ECPAS, EDC3, EDF1, EDRF1, EEF1AKMT1, EEF1B2, EEF1D, EEF1G, EEF2, EEF2K, EFNB1, EGLN1, EHBP1, EHHADH, EHMT1, EIF1AD, EIF2B1, EIF2B2, EIF2B3, EIF3A, EIF3F, EIF3G, EIF3J, EIF3K, EIF3L, EIF4A3, EIF4EBP1, EIF4ENIF1, EIF4G1, EIF4G2, EIF5A2, EIF5B, EIF6, ELAC2, ELAPOR2, ELL, ELMO3, ELMOD2, ELOA, ELP2, ELP4, EMC1, EML2, EML4, ENDOD1, ENGASE, ENO1, ENOSF1, ENPP1, ENTPD5, ENY2, EPB41, EPCAM, EPDR1, EPHA2, EPHA5, EPHB2, EPHB4, EPHX4, EPM2AIP1, EPN1, EPN2, EPRS1, ERAP1, ERCC2, ERCC3, ERCC4, ERF, ERGIC2, ERH, ERLIN1, ERLIN2, ERMP1, ERO1A, ERO1B, ERP44, ESD, ESRP2, ESS2, ESYT1, ESYT2, ETAA1, ETF1, ETV6, EXOC4, EXOC8, EXOSC10, EXOSC2, EXOSC3, EXOSC5, EXOSC6, EXOSC7, EXOSC8, EXOSC9, FAAH, FABP5, FADD, FADS2, FAF1, FAHD2A, FAM114A1, FAM120A, FAM120B, FAM193A, FAM50A, FAM76B, FANCA, FANCB, FANCG, FARP1, FARP2, FARSA, FARSB, FASTKD1, FAU, FBN2, FBXL18, FBXL20, FBXO2, FBXO28, FBXO3, FBXO30, FBXO9, FBXW4, FCHO2, FDXR, FGD4, FH, FHIP2A, FHIP2B, FHOD1, FIP1L1, FIS1, FITM2, FKBP15, FKBP1A, FKBP3, FKBP7, FLAD1, FLCN, FLNB, FLVCR1, FLYWCH2, FMC1, FN3K, FNTA, FOXJ2, FOXK1, FOXM1, FPGS, FPGT, FRAS1, FRG1, FRMD8, FRMPD3, FSCN1, FTO, FTSJ3, FUBP1, FUCA2, FUOM, FXYD6, FYCO1, FYTTD1, G6PD, GABARAPL2, GABPA, GAK, GAMT, GAPDH, GART, GATAD2B, GATB, GBA2, GBF1, GBP1, GCAT, GCC2, GCFC2, GCLC, GCN1, GCNT1, GDI1, GEMIN8, GET1, GET4, GFER, GGCX, GGNBP2, GHDC, GID8, GINS1, GINS3, GIPC1, GIT2, GJA1, GLOD4, GLS2, GLT8D2, GMNN, GMPPA, GNA11, GNA12, GNAI1, GNAI2, GNAI3, GNAQ, GNB1, GNB1L, GNG10, GNG12, GNL3L, GNPAT, GOLGA4, GOLGA7, GOLGA8O, GOLM1, GOPC, GORAB, GOSR1, GOT1, GPAT3, GPAT4, GPATCH1, GPCPD1, GPD1L, GPHN, GPN1, GPRC5C, GPT2, GPX8, GRAMD1A, GRB10, GRB2, GRHPR, GRK6, GSDME, GSKIP, GSN, GSPT1, GSR, GSTM2, GSTM3, GSTO1, GSTT2B, GTF2A1, GTF2A2, GTF2E1, GTF2E2, GTF3C1, GTF3C3, GTPBP1, GTPBP2, GTPBP3, GYS1, H2AC20, H2AX, H2AZ1, H2BC12, H2BC26, HABP4, HACD4, HACL1, HACL2, HAGH, HARS2, HAT1, HAUS5, HCCS, HCFC1, HCFC2, HDAC10, HDAC2, HEATR1, HEATR3, HEATR6, HEBP1, HECTD4, HELB, HELLS, HERC2, HGD, HIKESHI, HINT1, HINT3, HJURP, HK2, HLTF, HMG20A, HMGB2, HMGN1, HMGN2, HMGN3, HMOX1, HNRNPM, HNRNPU, HOMEZ, HOOK2, HOXB7, HPCAL1, HPS5, HS6ST1, HSD17B10, HSP90AA1, HSP90AB1, HSPA2, HSPA8, HSPB1, HSPD1, HSPE1, HSPH1, HTATIP2, HUS1, HYCC2, HYOU1, HYPK, IAH1, IBA57, ICE2, ICOSLG, IDE, IDH1, IDH3A, IFRD1, IFT140, IFT56, IGBP1, IGF2BP2, IGF2BP3, IGHMBP2, IGLL5, IK, IKBKB, ILK, ILRUN, INA, INCENP, INIP, INPP1, INPP5K, INTS1, INTS10, INTS11, INTS13, INTS15, INTS2, INTS4, IPO13, IPO4, IPO8, IQGAP1, IQGAP2, IRAK4, IRF2BPL, IRGQ, ISCA1, ISYNA1, ITGA2, ITPKA, ITPR2, ITPRID2, JAG1, JPT1, KANK1, KANSL1, KAT2B, KAT7, KATNA1, KATNBL1, KBTBD4, KBTBD7, KBTBD8, KCTD10, KDM1A, KGD4, KIAA0753, KIAA1143, KIAA1217, KIAA2013, KIF1A, KIF21A, KIF23, KIF2C, KIF3B, KLC1, KLC2, KLC3, KLHL14, KMT2B, KMT2E, KNL1, KPNA1, KPNA3, KRABD3, KRT19, KXD1, LACTB, LACTB2, LAD1, LAMB2, LAMB3, LAMC2, LAMTOR5, LANCL1, LAPTM4A, LARP1, LARP7, LARS1, LBR, LCP1, LDLR, LENG8, LEPROT, LETM1, LGALS3, LGALS8, LIAS, LIMCH1, LIMS1, LIPA, LMAN2L, LMNA, LMNB1, LMNB2, LPCAT1, LPCAT2, LPCAT4, LRATD2, LRPAP1, LRPPRC, LRRC40, LRRC59, LRRC8A, LRRFIP1, LRWD1, LSM14B, LSM4, LSM5, LSS, LTA4H, LTBP4, LYPLA2, LYSMD2, LZIC, MACROH2A1, MAD2L1BP, MADD, MAFG, MAGOHB, MAGT1, MALT1, MAP1B, MAP1LC3B, MAP3K1, MAP4, MAP4K2, MAP4K4, MAP7D2, MAPK1, MAPK7, MAPK8, MAPKAPK2, MAPRE1, MAPRE2, MAPT, MARK1, MARS2, MAT2A, MBD2, MBD3, MBOAT7, MBP, MCAM, MCCC1, MCM3AP, MCM6, MCM7, MDH1, MDH2, MDN1, ME1, MEA1, MED13L, MED15, MED25, MED26, MED30, MED4, MED8, MEGF9, MEN1, MEPCE, METAP1D, METTL1, METTL13, METTL17, METTL26, METTL2B, METTL3, MFAP1, MFN1, MFN2, MGAT1, MGRN1, MIA3, MIER3, MINK1, MINPP1, MIS12, MIS18A, MKNK1, MKRN2, MLF2, MLLT6, MMAA, MMACHC, MMP14, MMS22L, MOB1B, MOCS2, MON2, MORC3, MOSPD2, MOXD1, MPI, MPRIP, MPV17L2, MRFAP1, MRPL10, MRPL12, MRPL15, MRPL19, MRPL23, MRPS11, MRPS18A, MRPS18B, MRPS18C, MRPS2, MRPS23, MRPS27, MRPS28, MRPS34, MRPS5, MRRF, MRTFB, MSH6, MSL1, MSMO1, MSN, MSX1, MT-ND6, MT1F, MT1X, MTA1, MTAP, MTERF3, MTFR1L, MTHFD1L, MTHFD2, MTHFS, MTHFSD, MTMR1, MTMR10, MTMR6, MTOR, MVB12A, MVD, MYG1, MYL6B, MYO5A, MYO5C, MYOF, NAA10, NAA15, NAA16, NAA20, NAA25, NAA35, NAA50, NABP2, NAE1, NAGK, NAMPT, NAP1L5, NAPB, NAPG, NARF, NARS1, NAT14, NAXD, NAXE, NBEA, NCAPD3, NCAPG2, NCAPH, NCAPH2, NCBP2AS2, NCDN, NCEH1, NCK1, NCK2, NCKAP1, NCKAP5L, NCOA1, NCOA7, NDST1, NDUFA13, NDUFA8, NDUFA9, NDUFAF1, NDUFAF2, NDUFAF3, NDUFB10, NDUFB11, NDUFB5, NDUFS6, NECTIN2, NEK7, NELFA, NEURL4, NEXN, NF2, NFATC2, NFATC2IP, NFIC, NFU1, NFYB, NHERF2, NHP2, NHSL1, NHSL3, NIBAN1, NIFK, NIPBL, NIPSNAP1, NIT1, NIT2, NKAP, NKTR, NLE1, NLN, NME1-NME2, NMRAL1, NOC2L, NOL11, NOL9, NONO, NOP14, NOP2, NOP9, NOPCHAP1, NOS1AP, NOTCH2, NOVA1, NPC1L1, NPLOC4, NPM3, NR2C2AP, NR2F6, NR3C1, NRAS, NRBP1, NRDC, NRDE2, NRGN, NSD3, NSDHL, NSRP1, NT5DC2, NT5DC3, NTPCR, NUDC, NUDCD1, NUDT16, NUDT21, NUDT5, NUF2, NUMA1, NUP155, NUP54, NUS1, NUSAP1, NXF1, OAT, OBI1, OBSL1, OCLN, OCRL, ODC1, OFD1, OGDH, OGFOD1, OGG1, OMA1, OPHN1, ORC2, ORC4, ORC5, OSBPL11, OSBPL2, OSBPL8, OSBPL9, OSTM1, OTUB1, OTUD5, OTUD6B, OXA1L, OXLD1, P3H4, PABPN1, PAFAH1B2, PAIP2, PAK2, PAK4, PALLD, PAN2, PAN3, PAPOLA, PAPOLG, PAPSS2, PARN, PARP1, PARP4, PARVA, PATJ, PATL1, PATZ1, PAX6, PAXBP1, PBLD, PBRM1, PCBP2, PCDHB11, PCID2, PCK2, PCLAF, PCNA, PCNX3, PCSK9, PCYT1A, PDCD10, PDCD2, PDCD2L, PDCD4, PDIA5, PDIA6, PDLIM1, PDLIM5, PDLIM7, PDPK1, PDRG1, PDS5A, PDS5B, PDXK, PDZD8, PEA15, PEDS1-UBE2V1, PES1, PET100, PEX1, PEX5, PFDN1, PFDN6, PFKFB2, PFKM, PFN2, PGM3, PHAX, PHC3, PHF10, PHF12, PHF20L1, PHKB, PHLDA3, PIBF1, PICALM, PIEZO1, PIGN, PIGS, PIGU, PIGW, PIH1D1, PIK3R1, PIMREG, PIP4P1, PIR, PITHD1, PJA1, PKM, PKMYT1, PLAA, PLBD2, PLCB1, PLCB3, PLCG1, PLD3, PLEKHA1, PLEKHA2, PLEKHG5, PLOD1, PLPBP, PLRG1, PLS1, PLS3, PM20D2, PML, PMPCA, PNKP, PNMA8A, PNN, PNO1, PNP, PNPO, POLA1, POLA2, POLD1, POLDIP2, POLE, POLE2, POLE3, POLE4, POLR2A, POLR2B, POLR2J, POLR2L, POLR3F, POLRMT, POM121, POMK, POMP, POP5, PPCS, PPID, PPIF, PPIG, PPM1H, PPME1, PPP1R13L, PPP1R1B, PPP1R2, PPP1R3D, PPP1R7, PPP2CA, PPP2CB, PPP2R1A, PPP2R1B, PPP2R5A, PPP2R5E, PPP3CA, PPP4R3B, PPP5C, PPP6C, PPP6R3, PRADC1, PRDX5, PRDX6, PREPL, PRIM1, PRKAA1, PRKAB1, PRKAG1, PRKAR1A, PRKAR2A, PRKAR2B, PRKD2, PRKD3, PRKRIP1, PRMT7, PROM1, PRP4K, PRPF18, PRPF40A, PRPF6, PRPSAP1, PRR11, PRR12, PRR15, PRRC1, PSAT1, PSMB1, PSMC1, PSMC3IP, PSMC6, PSMD2, PSMD3, PSME3IP1, PSMG2, PSPC1, PTBP1, PTBP2, PTGES2, PTGES3, PTP4A1, PTPN1, PTPN11, PTPN2, PTPRF, PTPRJ, PTRH1, PTRH2, PTTG1, PUF60, PUM1, PUM2, PUS7, PXMP4, PYCR2, PYGO2, QARS1, QSER1, R3HCC1, R3HDM4, RAB11FIP1, RAB12, RAB13, RAB17, RAB18, RAB1A, RAB21, RAB27B, RAB29, RAB2A, RAB32, RAB34, RAB39A, RAB3GAP1, RAB3GAP2, RAB3IP, RAB5C, RABEPK, RABGAP1, RABGGTA, RACK1, RAD17, RAD18, RAD21, RAD23A, RAD50, RAD51AP1, RAD51C, RAF1, RALA, RALGAPB, RALGPS2, RANBP2, RANBP3, RANBP6, RANBP9, RANGAP1, RAP1A, RAP1GAP, RAP2C, RAPGEF5, RAPGEF6, RAPH1, RASAL2, RAVER1, RBIS, RBL2, RBM15, RBM17, RBM25, RBM33, RBM39, RBM42, RBM5, RBM7, RBM8A, RBMS2, RBMXL3, RBP2, RBPJ, RBX1, RCC1, RCC1L, RCCD1, RCL1, RCOR3, RDH10, RECQL, REEP4, REM1, RETREG3, REXO2, RFC1, RFK, RFLNB, RFX5, RGPD8, RHEB, RHOC, RHOD, RHOT2, RHOU, RILPL2, RIMOC1, RIOK2, RIOX1, RIOX2, RMC1, RMI1, RMI2, RMND5A, RMP64, RNASEL, RNASET2, RNF114, RNF14, RNF181, RNF187, RNF34, RNF5, RNGTT, RNPEP, ROMO1, RPA2, RPA3, RPAP1, RPAP3, RPIA, RPL13, RPL19, RPL22, RPL22L1, RPL23, RPL36A, RPL37A, RPL38, RPL7L1, RPLP1, RPRD1A, RPS10, RPS11, RPS13, RPS15A, RPS16, RPS17, RPS19, RPS19BP1, RPS2, RPS20, RPS21, RPS23, RPS24, RPS25, RPS27A, RPS3, RPS3A, RPS5, RPS6, RPS6KA1, RPS6KA3, RPS6KA4, RPS6KB2, RPS7, RPS8, RPSA, RPTOR, RPUSD4, RRAGD, RREB1, RRM1, RRP1, RRP36, RSBN1, RSPRY1, RTCA, RTF1, RTF2, RTN1, RUFY1, RUNDC1, RWDD1, RWDD4, S100A10, S100A13, S100A2, S100A4, S100A6, SAAL1, SACK1B, SACK1G, SACK1H, SAE1, SAFB, SAFB2, SAP30BP, SAPCD2, SAR1A, SARAF, SARS1, SARS2, SART1, SASH1, SBDS, SBNO1, SCAF4, SCAF8, SCD, SCFD2, SCPEP1, SCYL2, SDAD1, SDC1, SDC3, SDCBP, SDF2, SDHAF3, SEC11A, SEC13, SEC23B, SEC24C, SELENOO, SELENOS, SEMA3B, SEMA4B, SENP6, SEPTIN9, SERBP1, SERF2, SESN2, SET, SETD3, SF1, SF3A1, SF3A2, SF3A3, SF3B1, SFT2D3, SFXN1, SFXN2, SGO1, SGSM3, SGTA, SH3BP1, SH3BP4, SH3BP5L, SH3D19, SH3KBP1, SHPRH, SHROOM3, SHTN1, SIRT6, SKA3, SKIC2, SKIC8, SKP2, SLC12A2, SLC12A7, SLC16A3, SLC17A5, SLC19A1, SLC1A5, SLC23A2, SLC25A11, SLC25A22, SLC27A1, SLC30A7, SLC35B1, SLC36A4, SLC39A14, SLC4A1AP, SLC7A1, SLC7A5, SLC7A6, SLC7A6OS, SLC9A1, SLC9A6, SLTM, SMAD4, SMARCA1, SMARCA2, SMARCA5, SMARCAD1, SMARCB1, SMARCC1, SMCR8, SMG8, SMNDC1, SMPD4, SMS, SMURF2, SNAP23, SNAP29, SNAPC3, SNCA, SNRNP40, SNRPD1, SNTB1, SNTB2, SNX1, SNX10, SNX12, SNX3, SNX7, SON, SORD, SORL1, SPAG5, SPAG7, SPART, SPAST, SPC24, SPCS1, SPCS2, SPCS3, SPG21, SPIN3, SPINT2, SPR, SPRY4, SPRYD7, SPTBN1, SPTLC1, SPTLC2, SPTY2D1, SRBD1, SRCAP, SRD5A3, SREBF1, SREBF2, SREK1, SREK1IP1, SRFBP1, SRGAP2, SRM, SRP54, SRRM2, SS18, STAG2, STAM2, STAT2, STAU2, STEEP1, STIP1, STK3, STK38, STX12, STX17, STX2, STX3, STX7, STX8, STXBP2, STXBP3, STXBP4, SUB1, SUCO, SUGP2, SUGT1, SUN2, SUPT6H, SYAP1, SYF2, SYMPK, SYNJ2BP-COX16, TAB2, TAF11, TAF5L, TAF6L, TAGLN2, TARBP1, TARDBP, TARS3, TATDN1, TAX1BP1, TAX1BP3, TBC1D13, TBC1D15, TBC1D2, TBC1D22B, TBC1D7, TBCA, TBCD, TBL1XR1, TBP, TBPL1, TCAF1, TCP1, TDP2, TDRKH, TEAD1, TEFM, TELO2, TEPSIN, TERF1, TERF2IP, TES, TFCP2, TFE3, TFIP11, TFRC, TGFBR2, TGOLN2, TGS1, THEM4, THEM6, THNSL1, THOC3, THOP1, THSD7B, THUMPD1, TIGAR, TIMELESS, TIMM13, TIMM17A, TIMM8A, TJAP1, TJP1, TK1, TLCD1, TM7SF3, TMA16, TMCC1, TMCO1, TMCO4, TMCO6, TMED1, TMEM109, TMEM167A, TMEM209, TMEM214, TMEM222, TMEM41A, TMEM41B, TMEM65, TMEM87A, TMF1, TMPRSS2, TMSB4X, TMTC1, TMTC3, TMX2, TMX3, TNFAIP8, TNFRSF10A, TNFRSF10B, TNK1, TOM1L2, TOMM34, TOMM40, TOMM70, TONSL, TOP2B, TOP3A, TOR1AIP1, TOR3A, TPD52L1, TPI1, TPM1, TPP1, TPP2, TPT1, TRA2B, TRABD, TRADD, TRAF2, TRAF7, TRAFD1, TRAP1, TRAPPC13, TRAPPC9, TRIM27, TRIM3, TRIM33, TRIM4, TRIO, TRMT10C, TRMT112, TRMT1L, TRMT2A, TRMT5, TRMT61B, TRNT1, TRPT1, TRUB1, TSC2, TSC22D2, TSEN54, TSN, TSPAN13, TSPAN14, TSPAN2, TSPAN3, TSPYL1, TSSC4, TTC13, TTC19, TTC21B, TTF2, TTI1, TTPAL, TUBA1A, TWF2, TWSG1, TXNDC5, TXNDC9, TXNL4A, TXNL4B, TXNRD2, TYK2, TYSND1, TYW1, UAP1, UBA1, UBA6, UBAC1, UBAP1, UBE2B, UBE2D4, UBE2E1, UBE2F, UBE2G1, UBE2L3, UBE2M, UBE2O, UBE2Q1, UBE2R2, UBE2S, UBE2T, UBE2W, UBE3B, UBIAD1, UBL5, UBL7, UBN1, UBP1, UBR4, UBR7, UBTF, UBXN2B, UBXN6, UBXN7, UBXN8, UCHL5, UCK2, UCKL1, UFL1, UGT8, ULBP3, UMPS, UNC13B, UNC45A, UPF3B, UPP1, UPRT, UQCC1, UQCC3, UQCRC1, UQCRH, URB2, URGCP, URM1, USP1, USP11, USP13, USP14, USP15, USP22, USP33, USP36, USP39, USP47, USP9X, UTP14A, UTP4, UTP6, UTRN, VAMP7, VANGL1, VAPB, VASN, VASP, VAV2, VBP1, VCP, VCPIP1, VDAC1, VDAC2, VDAC3, VEZT, VHL, VMA22, VPS13A, VPS18, VPS25, VPS26A, VPS35L, VPS37A, VPS39, VPS41, VPS4A, VRK1, VRK2, VRK3, VWA3B, VWA8, VWF, WBP2, WBP4, WDHD1, WDR20, WDR26, WDR33, WDR37, WDR45B, WDR46, WDR55, WDR7, WDR82, WDSUB1, WFS1, WNK3, WNT11, WRAP53, WRNIP1, XAB2, XIAP, XPO4, XPR1, XRCC6, XRN1, XRN2, YAE1, YEATS4, YIPF2, YIPF3, YIPF4, YIPF5, YOD1, YWHAZ, YY1AP1, ZBED3, ZBTB40, ZC3H18, ZC3HAV1, ZC3HC1, ZDHHC17, ZFP36L2, ZFYVE21, ZFYVE26, ZMYM2, ZMYM4, ZNF143, ZNF277, ZNF326, ZNF446, ZNF512B, ZNF598, ZNF614, ZNF618, ZNF629, ZNF654, ZNF669, ZNF703, ZNF768, ZNG1B, ZNHIT2, ZNHIT6, ZPR1, ZSCAN16, ZWINT, ZYX, ZZEF1

Column: mmc18.xlsx-Sheet1-Unnamed_7; mmc28.xlsx-Sheet1-Unnamed_7
Genes (584): ABCG2, ABL2, ABR, ADAMTS19, ADAMTS6, ADAMTSL5, ADCY1, ADCY9, AFAP1L1, AFF4, AHR, AJUBA, AKAP10, AKAP19, ALCAM, ALDH1A2, ALG10B, ALG5, ALKAL2, ALKBH4, AMMECR1, ANAPC7, ANGPT2, ANKRD10, ANKRD27, ANKRD28, ANOS1, ANXA7, AP3D1, AP3M2, APLF, AQR, ARFGAP3, ARFGEF1, ARGFX, ARHGAP36, ARHGAP5, ARHGEF26, ARHGEF39, ARK2N, ARMC8, ARMS2, ARPC1A, ARSB, ASRGL1, ASXL1, ASXL2, ATF3, ATG4A, ATP6V0B, ATP8A2, ATXN1, ATXN7L3B, B3GNT5, BACE2, BCL11B, BDNF, BEND4, BEST1, BEX1, BICD2, BIRC5, BLCAP, BMAL2, BMP7, BMP8A, BNC2, BNIP2, BRD3, BRK1, BTAF1, C1orf115, C20orf202, C6orf120, C6orf47, C9orf152, CA10, CA13, CACUL1, CAMK4, CAPRIN1, CAPS2, CASS4, CCDC117, CCDC127, CCDC43, CCDC71L, CCDC77, CCNT1, CDC42BPA, CDC5L, CDK13, CDPF1, CEP57L1, CES3, CHST3, CHST7, CILP, CLBA1, CLMN, CLU, CMPK1, CNNM4, CNOT8, CNTD1, COA7, COLGALT2, COQ9, CPAP, CREB1, CREB3, CREB5, CREBRF, CREG1, CSDE1, CSF3, CSNK1A1, CST6, CT55, CTCF, CTCFL, CTLA4, CUX2, CYP2B6, CYP2C9, DCBLD2, DCUN1D1, DDI2, DDR1, DDX25, DDX31, DEDD2, DGKH, DHCR24, DHODH, DIP2C, DNHD1, DOCK7, DOCK9, DPM2, DSEL, DTNA, DYNC2LI1, EBI3, EBP, EDEM3, EEF1A1, EFNA5, ELAPOR2, ELAVL2, EMSY, ENTPD1, EOLA1, EPB41L1, EPHA4, ERG, ERMP1, ERO1A, EVC, EVI5, EXOC2, F11, F2RL3, F8, FAAP100, FAF1, FAM20A, FAM47E-STBD1, FANCI, FBN1, FBXO45, FBXO6, FBXO9, FEM1C, FERMT3, FGB, FGF5, FHOD3, FIG4, FKBP1B, FLRT3, FLT3, FMN1, FOXK1, FUT9, FYCO1, GAB1, GABARAP, GAD2, GALNT10, GALNTL5, GAREM1, GAS7, GBE1, GDF11, GDNF, GDPD4, GFRA1, GIPC3, GNAZ, GNB5, GPATCH2L, GPR26, GPRIN1, GPX6, GPX8, GRM5, GRSF1, GSTZ1, GTF2E1, GUCY1A2, HAPLN4, HAUS2, HBS1L, HIPK3, HRG, HRH4, HS2ST1, HSBP1, HSPA14, HUS1, HYCC2, IGF2BP1, IKBIP, IKZF1, IL1RAP, IL33, ILK, INSYN2A, INTS5, IRF5, IRF6, IRS2, IRX2, ITGB1BP1, ITPR1, ITPRIP, JADE2, JUN, KCMF1, KCNA1, KCNH1, KCTD9, KIF3C, KLF7, KLHL7, KMT2E, KPNA3, KRABD4, KSR2, LACTB, LANCL1, LCE3D, LECT2, LHFPL2, LIMD2, LIPH, LMAN2L, LMNB2, LPP, LRRC2, LRRC41, LRRK1, LRRN4CL, LRTOMT, LSAMP, LSM1, LYSMD4, MAGI2, MAL2, MAP1B, MAP3K13, MAP7, MAPK3, MCIDAS, MCMDC2, MED13, MFAP4, MFN2, MICAL3, MID1, MIGA1, MINPP1, MITF, MKNK1, MMAB, MMP24, MON2, MORC3, MPRIP, MRM2, MRO, MRTFB, MS4A3, MSN, MTDH, MUC7, MX2, MXRA5, MYH9, MYLIP, MYO1D, MYT1L, MZT1, NAAA, NAMPT, NEBL, NEMP1, NIPAL1, NKX3-1, NLRC5, NOMO3, NOP2, NOTCH4, NOVA1, NOX1, NPL, NRIP3, NRP2, NUDT13, NXPE3, NXPH2, NYX, ONECUT2, OR51E2, OSGIN2, OSMR, OTUB1, PADI3, PAK3, PAPSS2, PARP12, PARVG, PDHA1, PDIA6, PELI1, PELI2, PFKM, PGAP1, PHC3, PHF11, PHIP, PHKA2, PHLPP2, PHYHIP, PIGR, PIK3C2B, PIK3R1, PLA2R1, PLEKHA1, PLEKHA6, PLEKHM3, PLEKHO2, PLET1, PLPPR4, PLXDC2, PLXNA2, PMS1, PNMA8A, PNPO, PODN, POLR3H, POMT2, POU2AF1, PPFIA1, PPM1K, PPP1R12B, PRDM15, PRDM16, PRIM2, PRKAB1, PRKAR2A, PRKAR2B, PRPF19, PRTG, PSME3, PTEN, PTER, PTGER3, PTGR3, PTGS2, PUM2, PURG, PWP1, PWP2, PYGM, QKI, R3HDM2, RAB13, RAB18, RAB27B, RAB44, RAD18, RAD51B, RAD52, RALBP1, RALGAPB, RALGPS1, RANBP10, RASA3, RBM12, RBM15B, RBM4, RBM7, RBMS3, RBPMS, RBSN, RCHY1, REV3L, RFTN1, RFX4, RFX6, RHD, RIC3, RIT1, RNF114, RNF170, RNF216, RNF217, RPGRIP1L, RPS23, RPS6KA4, RPS6KB1, RSBN1, RTCA, RTN4, RTRAF, SAMD12, SCARA3, SCN3A, SDHC, SDK1, SEC24B, SEC61A1, SEPTIN3, SERPINB8, SETDB2-PHF11, SFRP1, SH2B3, SH3BP5, SH3KBP1, SHISA7, SIDT1, SIPA1L1, SIX3, SLC12A2, SLC16A2, SLC24A2, SLC25A16, SLC27A1, SLC30A6, SLC33A1, SLC39A10, SLC39A2, SLC4A10, SLC4A4, SLC4A5, SLC5A9, SLC6A16, SLC6A6, SLC71A1, SLMAP, SMIM12, SMIM14, SMPDL3B, SNTB2, SNU13, SOX17, SPATA17, SPRED1, SPSB4, SRA1, SRCIN1, SRGAP2, SRI, SRSF1, ST3GAL1, ST6GAL2, ST8SIA1, STBD1, STC1, STRN3, SUCLG2, SUN2, SUPT7L, SYNJ2, SYNJ2BP, SYS1, SYT17, SYT4, TAF9B, TBCC, TBL1XR1, TCEANC2, TCF12, TCF7L1, TCFL5, TET3, TFAM, TFEC, TIFA, TKTL1, TLN2, TMCO5A, TMED10, TMEM121B, TMEM212, TMEM65, TNFSF14, TPGS2, TPM1, TPM3, TPPP, TRIB2, TRIP10, TRNT1, TSC22D1, TSFM, TSHZ2, TSPAN11, TUBGCP5, TWF1, U2SURP, UBA52, UBE2E1, UBE2G1, UBE3C, UBR2, UCK2, UFM1, UNC80, UQCR11, USP25, UVSSA, VAPB, VIPR1, VMA22, VPS26A, VPS52, VPS9D1, WDR33, WDR35, WDR5B, WDR82, WTAP, WWP2, XDH, YME1L1, YPEL5, ZBTB18, ZBTB20, ZCCHC17, ZDBF2, ZDHHC15, ZFAND3, ZFAND6, ZFHX3, ZFHX4, ZFP28, ZFP82, ZFR2, ZIC1, ZMYM3, ZMYM6, ZMYND8, ZNF177, ZNF225, ZNF264, ZNF275, ZNF280D, ZNF319, ZNF346, ZNF432, ZNF514, ZNF559-ZNF177, ZNF563, ZNF615, ZNF618, ZNF623, ZNF701, ZNF761, ZNF813, ZSCAN22, ZXDA
